Paper: PMC10047301
Gene lists read by software from the paper's tables and supplementary files (Rummagene). Names were converted to human gene symbols, whatever the organism studied; row order is not kept.

Column: cancers-15-01897.nxml--Strategy
Genes (5): ABCG2, ALDH1A1, CD24, ITGB1, PROM1
